Gene lists read by software from the paper's tables and supplementary files (Rummagene). Names were converted to human gene symbols, whatever the organism studied; row order is not kept.

Genes (8): DPH3, MRPS31, NDUFB9, NFKBIE, OXNAD1, RPS27, SDHD, TERT
Column: bjc2016195a.nxml--Gene_symbol
Caption: (C228T) and chr 5: 1 295 250 C>T (C250T), in a mutually exclusive manner (**Table 2**)  Recurrent non-coding mutations in melanomaTERTRPS27SDHDMRPS31NDUFB9DPH3OXNAD1NFKBIE

Paper: PMC4947706
